Gene lists read by software from the paper's tables and supplementary files (Rummagene). Names were converted to human gene symbols, whatever the organism studied; row order is not kept.

Genes (7): RB1 ATG13 TP53 CDKN2A APAF1 MAP1LC3A FASLG
Column: pone.0323680.s001.pdf-44-Unnamed_0

Paper: PMC12124759
